Gene lists read by software from the paper's tables and supplementary files (Rummagene). Names were converted to human gene symbols, whatever the organism studied; row order is not kept.

Genes (14): KRT18, CTNNB1, MAPK1, KLC1, IQGAP1, RHOA, YWHAG, VIM, TP53, MTOR, JUP, TLN1, CDC42, FLNA
Column: fmicb-06-00730.nxml--Host_protein
Caption: reconstructed network. The most central nodes (based on different measures) are listed in Table **3**  Top ranking proteins in the reconstructed networkACTG1AIFM1APBB2ATXN1CDC42CFL1CICCRTC3CTNNB1EIF2AK2EIF3GEIF4G1HSPB1MAP3K3MAPK1MPP6MPZL1RELASRCTOP2ATP53UBE2IYWHAGYWHAZZC3HAV1

Genes (24): ATXN1, EIF2AK2, SRC, EIF3G, YWHAZ, ZC3HAV1, ACTG1, EIF4G1, CIC, RELA, MAPK1, TP53, CFL1, MPZL1, MAP3K3, UBE2I, YWHAG, CRTC3, APBB2, AIFM1, TOP2A, CTNNB1, HSPB1, CDC42
Column: fmicb-06-00730.nxml--Name

Paper: PMC4507143
